Paper: PMC13677934
Source: Rummagene, which extracts columns of genes from supplementary tables. Genes are given as human symbols even where the study used another organism, and not in the table's order.

Column: Table1.xlsx-01_GeneSet_audit-gene
Genes (38): ACSL4 BAX BCL2 BCL2L1 BID BNIP3L BOK CISD1 CISD2 DHCR7 FDPS FTH1 FTL GCLC GPX4 HMGCR HMOX1 HSP90AA1 HSPB1 LPCAT3 MCL1 MSMO1 NCOA4 NOX1 PPIF PRDX6 SIRT3 SLC1A5 SLC25A4 SLC38A1 SLC7A11 SQLE STEAP3 TF TFRC VDAC1 VDAC2 VDAC3

Column: Table1.xlsx-02_GeneSet_coverage-gene
Genes (41): ACSL4 BAX BCL2 BCL2L1 BID BNIP3L BOK CISD1 CISD2 CYBB DHCR7 FDPS FTH1 FTL GCLC GNA13 GPX4 HMGCR HMOX1 HSP90AA1 HSPB1 LPCAT3 MCL1 MSMO1 NCOA4 NOX1 PANX2 PPIF PRDX6 SIRT3 SLC1A5 SLC25A4 SLC38A1 SLC7A11 SQLE STEAP3 TF TFRC VDAC1 VDAC2 VDAC3

Column: Table1.xlsx-13_Perturbation-gene
Genes (20): CEBPA CKMT1A CKMT1B DHCR7 ESRRA FDPS GCLC GNA13 HMGCR KLK13 LIPM MSMO1 NSMCE4A PANX2 PCP4L1 PISD PTGES2 RNF122 SQLE TRPC1

Column: Table1.xlsx-14_Sterol_correlations-gene
Genes (5): DHCR7 FDPS HMGCR MSMO1 SQLE

Column: Table1.xlsx-16_GNA13PANX2_coexpr-partner; Table1.xlsx-S10_Coexpression_Updated-partner
Genes (33): ACSL4 BAX BCL2 BCL2L1 BID BNIP3L BOK CISD1 CISD2 CYBB FTH1 FTL GCLC GPX4 HMOX1 HSP90AA1 HSPB1 LPCAT3 MCL1 NCOA4 NOX1 PPIF PRDX6 SIRT3 SLC1A5 SLC25A4 SLC38A1 SLC7A11 STEAP3 TF TFRC VDAC2 VDAC3

Column: Table1.xlsx-S3_GSE151666_Candidates-gene; Table1.xlsx-S15_TCGA_Candidate_Corr-candidate
Genes (6): CKMT1A CKMT1B ESRRA KLK13 PTGES2 TRPC1

Column: Table1.xlsx-S8_STRING_Edge_Status-query_gene; Table1.xlsx-S9_STRING_Mapping-query_gene; Table1.xlsx-S9_STRING_Mapping-preferred_name
Genes (35): ACSL4 BAX BCL2 BCL2L1 BID BNIP3L BOK CISD1 CISD2 CYBB FTH1 FTL GCLC GNA13 GPX4 HMOX1 HSP90AA1 HSPB1 LPCAT3 MCL1 NCOA4 NOX1 PANX2 PPIF PRDX6 SIRT3 SLC1A5 SLC25A4 SLC38A1 SLC7A11 STEAP3 TF TFRC VDAC2 VDAC3
